Paper: PMC4354770
Source: Rummagene, which extracts columns of genes from supplementary tables. Genes are given as human symbols even where the study used another organism, and not in the table's order.

Column: v1.xml-Table_1-Gene
Genes (5): COL1A2, RUNX2, BGLAP, COL1A1, DMP1
